Paper: PMC10029042
Source: Rummagene, which extracts columns of genes from supplementary tables. Genes are given as human symbols even where the study used another organism, and not in the table's order.

Column: media-3.xlsx-Supplemental_Tables_S21-24-Unnamed_13
Caption: single SNP attained genome-wide significance in our primary GWAS of SB in CSP #572 (**Tables S16**)
Genes (18): BCL7A, CCDC170, CDH11, DCC, ERC2, FER1L6, H2BC11, IWS1, MDFIC, MYO18A, NDE1, PCDH15, PDE4B, SEMA6D, SEPHS1, SLC6A9, TCF4, WWOX

Column: media-3.xlsx-Supplemental_Tables_S25-28-Unnamed_2
Caption: single SNP attained genome-wide significance in our primary GWAS of SB in CSP #572 (**Tables S16**)
Genes (20): BDH2, DDX43, DIPK1A, DPP3, DYRK4, EBNA1BP2, GBP6, GBP7, NAPRT, NMNAT3, NUP107, OBSL1, OR2AE1, PACS1, PRKCSH, SLC9A1, STING1, TRIM4, TTC32, ZNF680

Column: media-3.xlsx-Supplemental_Tables_S29-31-Unnamed_2
Caption: single SNP attained genome-wide significance in our primary GWAS of SB in CSP #572 (**Tables S16**)
Genes (35): ARID3A, CARF, CCDC170, COL25A1, CRLF3, DMTN, EBNA1BP2, ENTPD8, EPG5, ETNK2, FAM117B, FAM222A, FAM8A1, ICA1L, IFIT5, IGFBP7, IGLL1, MCOLN1, MTBP, NMNAT3, PDGFC, PDXP, PRKCSH, RACK1, SIGLEC10, SLC25A29, ST3GAL5, STK38L, SYNC, TEX264, TIMM44, TNFRSF18, TRIM35, WDR12, ZDHHC24

Column: media-3.xlsx-Supplemental_Table_S31-Unnamed_2
Caption: single SNP attained genome-wide significance in our primary GWAS of SB in CSP #572 (**Tables S16**)
Genes (193): ABCB6, ABCB9, ABT1, ACADS, ACBD3, ACTR10, ADAT2, ADCK2, AFF3, AGXT, AIRIM, AKR1C1, AKR1C2, ANKK1, ARHGAP25, ARTN, AZIN1, BBOF1, BCR, BHMT, BLMH, BMF, BOLA2B, BPTF, BTN3A2, C19orf53, C1orf116, C2orf92, C3orf38, CCDC122, CCDC24, CCDC40, CD151, CD40, CDC42BPA, CELSR3, CEP104, CFDP1, CKB, CNPPD1, CNTLN, COQ5, COX8A, CREB3L4, CRLF3, CROCC2, CSTF3, CTTNBP2, CYP4A11, DDX6, DMGDH, DNAJC3, DOC2A, DRC9, DRICH1, DUSP15, ECHDC3, EFCAB5, EIF2B1, ELAVL4, FADS3, FAM3D, FBXO10, FCN1, FES, FGFR1, FMNL3, FOXRED1, FRMPD2, FUZ, GAS2L1, GDPD3, GIMAP8, GMPPB, GOSR1, GTF2H1, GTF2H3, H4C12, HAVCR1, HMGN4, HS6ST3, IGLL1, INO80E, INPP4B, INPP5B, IRAK1BP1, ISL1, JMY, KDM4A, KHDRBS2, KMT5A, LACC1, LEPROT, LIMK2, LIN52, LMBR1L, MAN2B2, MANEAL, MAP1LC3B, MCL1, MED27, MIXL1, MPHOSPH9, MT1E, MTFP1, MTRFR, MYO18A, MYO1A, NDUFS7, NHEJ1, NPIPB6, NREP, NT5DC3, NUFIP2, NXPH3, OPRL1, OXGR1, PAPSS1, PHIP, PIMREG, PITPNM3, PLCG2, PLPP5, POLDIP2, PPP4C, PPP4R1, PRC1, PROM1, PRSS16, PTK6, RAB13, RAB3IL1, RAD9A, RASGRP1, RBM26, RCCD1, RETREG2, RGL4, RHBDD3, RMDN3, RNF185, RPUSD2, RUBCNL, SAMD14, SCRT2, SDC1, SDK1, SH3BGR, SLC12A5, SLC23A3, SLC61A1, SNED1, SNX31, SOCS7, SPECC1, SPPL3, ST3GAL3, STAC3, SUCLG2, SUDS3, SYS1, TAL1, TBX6, TCTN2, TEFM, TIGAR, TMC1, TMEM120A, TMEM179B, TMEM237, TNKS, TPGS2, TRIAP1, TTC12, TUBA1A, TUBA1B, TUBA1C, TUBGCP6, TYW1, UBE2Q2, WDR5B, YPEL3, ZFAND3, ZKSCAN3, ZKSCAN4, ZKSCAN8, ZNF184, ZNF234, ZNF320, ZNF568, ZNF573, ZNF771, ZSCAN26
